Paper: PMC10980819
Gene lists read by software from the paper's tables and supplementary files (Rummagene). Names were converted to human gene symbols, whatever the organism studied; row order is not kept.

Column: 41522_2024_501_MOESM1_ESM.pdf-1-IL-17a
Genes (6): IL3, IL5, IL2, IL7, IL9, IL6

Column: 41522_2024_501_MOESM1_ESM.pdf-5-Gene_symbol
Genes (11): TLR2, CXCL8, DEFB1, CCL2, TLR3, NFKB1, TLR1, IDO1, TLR6, GPR65, RETNLB
